Paper: PMC12403431
Source: Rummagene, which extracts columns of genes from supplementary tables. Genes are given as human symbols even where the study used another organism, and not in the table's order.

Column: 12859_2025_Article_6253.nxml-Table_3-Gene
Genes (16): CBX2, CGNL1, CROT, FAM241A, FGD3, GLYATL2, GREB1, IL6ST, LAD1, MAPT, PHYHD1, PSD3, SEC14L2, SYTL4, TROAP, UBE2C
